Paper: PMC5063615
Gene lists read by software from the paper's tables and supplementary files (Rummagene). Names were converted to human gene symbols, whatever the organism studied; row order is not kept.

Column: 3065.nxml--Gene
Caption: (GAPDH), and ELF1 were used as endogenous controls. Each measurement was performed in triplicate. **Table 2**  Primers used for qPCRHousekeeping genesHPRTATP5BACTBTBL1B2MGAPDHELF1Genes of interestANK1ATMATRBBC3BTG2CDKN1ACCND2 (1)CCND2 (2)EDA2RFDXRKLLNMDM2PDE2ASESN1SPATA18TP53XPC
Genes (22): ACTB ANK1 ATM ATP5F1B ATR B2M BBC3 BTG2 CCND2 CDKN1A EDA2R ELF1 FDXR GAPDH HPRT1 KLLN MDM2 PDE2A SESN1 SPATA18 TP53 XPC

Column: supp_E16-05-0268v1_mc-E16-05-0268-s11.xlsx-Upregulated-Supplementary_table_2_Differentially_expressed_transcripts_in_proliferating_tetraploid_cells
Caption: Supplemental Materials
Genes (232): ABCB1 ABCB5 ABCC3 ACADL ACADS ACTA2 ACTBL2 ADAMTSL5 ADGRV1 AGO2 ALDH1B1 ALPK2 ANKRD1 APOL1 AQP1 ARHGEF25 ARHGEF35 ARHGEF5 ARMCX4 AS3MT ATF3 ATP6V0A4 BEX4 BHMT BHMT2 BMP4 BTG2 CACNA2D1 CCDC190 CCDC198 CCDC80 CCL2 CCN1 CCN2 CCND2 CD163L1 CD274 CDKN1A CDKN2B CEMIP CGREF1 CHDH CIMAP3 CLIC2 CLSTN2 CMKLR1 COL11A1 COL1A1 COL7A1 COL8A2 CPEB1 CRYAB CSF2 CYS1 DCDC2 DENND2D DMGDH DNAI3 DNASE1 DPYSL4 DRAXIN DRC11 DUSP1 DUSP8 EBP ECHDC2 EDA2R EDN1 EFEMP1 EGR3 ELMOD1 ELOVL7 EML2 ENC1 EPHA3 EPSTI1 ERBB4 ERC2 FAM110B FAM124A FAM184A FBLN5 FBXL16 FCGRT FHDC1 FMOD FN1 FOSB FOXE1 FOXP2 FPGT FPGT-TNNI3K FRY GALC GHDC GPM6A GREB1 GRIK2 GSDMB H2AC6 H2BC21 H4C8 HCN2 HES1 HHIP HNMT HOMER2 HOXB4 HOXB7 HOXB9 HSPB7 ICA1 IGFBP7 IGSF9B IL11 IL17RB IL6 ITGA10 ITGA11 KDELR3 KLF13 KLRD1 LDB3 LGI4 LIF LIMS2 LMO7 LMOD1 LMTK3 LONRF2 LRATD1 LUM MAGEH1 MAOA MAOB MAP3K7CL MBNL3 MCOLN2 MDK MINDY4 MMP17 MMP19 MMP24 MOXD1 MSLN MTCL3 MYL9 NAALAD2 NNMT NPL NRBP2 PCDHB13 PCDHB5 PDGFA PGPEP1 PLA2R1 PLAC9 PLAT PLAU PLGLB2 PLTP PNMA8A POSTN PPP2R2B PPP2R5B PRICKLE3 PTCHD4 PTGIS PTPRB QPRT RANBP17 REC8 RGS11 RIMS1 RRAGD SAMD3 SCAMP5 SEC14L6 SEC16B SERPINB1 SFRP1 SHC2 SLAMF7 SLC12A5 SLC13A3 SLC16A9 SLC1A1 SLC2A10 SLC33A2 SLC45A4 SLC46A1 SLC46A3 SLC48A1 SNAP25 SPATA18 SPTBN5 SPX SSTR1 ST8SIA4 ST8SIA5 STK38L STX1B SULF1 SYNGR3 SYT12 TAGLN TGFB2 TGM2 TMEM130 TMEM200A TNFSF13 TNFSF4 TNNI3K TRAF5 TRAM1L1 TRANK1 TRIM22 TRNP1 UGT1A10 UGT1A3 UGT1A4 UGT1A5 UGT1A6 UGT1A7 UGT1A8 UGT1A9 ZMAT3 ZNF154 ZNF426 ZNF785 ZNF883 ZYG11A

Column: supp_E16-05-0268v1_mc-E16-05-0268-s11.xlsx-Upregulated-Unnamed_5
Caption: Supplemental Materials
Genes (638): ABCB1 ABCC9 ABI3BP ABTB3 ACADS ACER2 ADAM8 ADAMTS1 ADAMTS16 ADAMTS5 ADAMTSL4 ADAMTSL5 ADCK2 ADCY7 ADGRG6 ADRB2 ADTRP AEN AFP AGMAT AGTR1 AHNAK AHNAK2 AK1 AKR1C1 AKR1C2 ALDH3B1 ALPK2 ALS2CL AMOTL2 ANK1 ANKFN1 ANKRD13A ANKRD33B ANLN AOC2 AOX1 AP1S3 APBB1IP APLP1 APOBEC3A APOBEC3B ARHGAP29 ARL4A ARRDC4 ARSL AS3MT ASB9 ASTN1 ATF3 ATG16L2 ATP1A3 ATP8B3 AXL BATF3 BAX BBC3 BCL2L1 BEST3 BEX4 BIRC3 BLOC1S2 BMPER BOK BORCS7 BTG2 C11orf68 C11orf91 C18orf54 C1QTNF2 C1QTNF5 C1orf54 C6orf132 C6orf163 CABYR CADM1 CALM3 CATSPER1 CAVIN2 CCBE1 CCDC13 CCDC152 CCDC184 CCDC190 CCDC85C CCDC9B CCL26 CCND2 CD163L1 CD22 CD59 CD68 CD82 CDC42EP2 CDCP1 CDH10 CDHR3 CDK1 CDK15 CDK5R1 CDKL2 CDKN1A CELSR3 CENPV CEP15 CERKL CERS1 CFAP300 CGREF1 CHDH CHRNB1 CHST15 CHTF18 CIITA CKAP2 CLDN1 CLMB CLTB CLU CMBL CMKLR2 CNTN1 COL17A1 COQ10A CORO2A CPEB1 CPED1 CPPED1 CREB5 CRIP2 CRYAB CRYM CSF2 CSMD3 CTF1 CUZD1 CYFIP2 DAW1 DBNDD2 DCDC1 DDO DDX60L DENND2A DENND2D DGAT2 DGKA DGKG DHRS7 DKK1 DLL1 DMKN DNAAF3 DNAI3 DNASE1L1 DOCK3 DPF1 DPYSL4 DRAM1 DRAP1 DRP2 DSEL DUSP14 DUSP8 DYNLT3 EDA2R EDN1 EFR3B EHD1 EHD4 EID2B EIF4E3 ELL3 EMP2 ENG ENO3 ENPP2 EPB41L4B EPDR1 EPHX2 ESCO2 ESM1 EZR F8A1 F8A2 F8A3 FAM110A FAM110B FAM124A FAM131A FAM131C FAM167A FAM216A FAM222A FAM24B FAM81A FAS FBXL16 FBXO22 FBXO43 FBXO44 FBXO6 FCRLB FDXR FGF1 FGF2 FHL1 FHL2 FIGNL1 FKBP1B FLNB FLNC FLRT2 FLVCR2 FMOD FOLR3 FOSL1 FOXE1 FOXL1 FRMD3 FZD3 G0S2 GABRB1 GABRE GAD1 GAL3ST4 GALNTL6 GATA2 GATA3 GBX2 GCKR GDF1 GDNF GDPD5 GFRA1 GHR GLDC GLTP GLYATL1 GPER1 GPR143 GPR160 GPRC5A GPRIN1 GPX1 GRB14 GREB1 GRIK5 GRIN2C GSTO2 GYPC H2AX HAPLN3 HBEGF HCFC1R1 HCN2 HDDC3 HHLA1 HJURP HOXB5 HS3ST3A1 HS3ST3B1 HSD3B7 HSPA12A HSPA2 HSPA4L HSPB7 ID2 IER5 IFI27 IGFBP3 IKBIP IL17RB IL7R INAFM2 INKA2 INPP5D INSYN2A INSYN2B IRF5 ISG20 ISM1 ITGA6 ITGB2 ITGB4 ITGBL1 JAG1 JPH2 JUN KBTBD11 KBTBD8 KCNC4 KCNK6 KCTD4 KDELR3 KHK KIAA0408 KIF5C KIRREL3 KLF2 KLHL29 KNSTRN KRT15 KRTAP2-3 L3MBTL1 LAMB3 LIMS2 LIPE LONRF2 LOX LPAR1 LPIN3 LRAT LRATD1 LRRC75A LYPD3 MAGEH1 MAMDC4 MAMSTR MAP1A MAP2K3 MAP6 MAP6D1 MARCHF4 MBNL3 MBOAT2 MCAM MDGA2 MDK MDM2 MEAK7 MEIS3 METTL27 MFAP3L MFRP MGAT4A MGLL MIEF2 MMP19 MMP24 MMP28 MMRN2 MPP2 MSH4 MSN MSX1 MT-ND1 MT-ND2 MT1X MTCL3 MUC20 MYBL1 MYEOV MYO5B MYORG MYPN NABP1 NANOS1 NANS NCEH1 NEDD4L NEIL3 NEURL1B NFASC NFE2L3 NFU1 NIPAL2 NIPAL3 NIPAL4 NIPSNAP3A NKX3-1 NLRP3 NMB NME5 NMNAT2 NMNAT3 NMT2 NPAS1 NPL NRG1 NRIP3 NSUN7 NTN4 NUDT11 NUDT17 NXF3 NXNL2 OC90 ODAD2 ODAD3 ODC1 OGFRL1 OR51E2 OSBP2 OTUD1 OXTR PAGE1 PALD1 PALM2AKAP2 PAPSS2 PAQR5 PARD6G PAX8 PCDHB15 PCED1A PCNA PCOLCE2 PDCD1LG2 PDE2A PDE6G PDLIM3 PEAR1 PGM5 PHF7 PIK3AP1 PIMREG PINK1 PKD1L2 PLA2G4C PLAT PLCXD2 PLD6 PLTP PLXNA2 PNMA8A PNP PODXL POLH POMT1 POPDC2 PORCN PPP1R13B PPP1R3C PRELP PRKX PRNP PROSER2 PRPS1 PSTK PSTPIP2 PTCHD4 PTHLH PTK2B PTPN3 PTPRCAP PTPRH PTPRR PXN RAB11FIP1 RAB39B RAB3B RAET1E RAET1G RALB RAMP2 RANGAP1 RAP1GAP2 RAPGEF3 RASSF4 RDH5 RDM1 REC8 REEP2 RGCC RGMB RGS5 RHOB RIBC1 RND3 ROBO3 ROBO4 ROS1 RP1 RPP25 RPS6KA6 RRM2B RTL9 RXFP1 SAC3D1 SACK1D SACK1H SAMD4A SCARF2 SCML2 SCN2A SCN5A SCN8A SDC4 SDK1 SEC14L6 SEC16B SEPTIN5 SERPINB1 SERPINB7 SERPINE1 SERTAD2 SESN1 SEZ6L2 SGSH SH2D4A SH3TC2 SHC4 SLAIN1 SLAMF7 SLC12A4 SLC13A3 SLC16A12 SLC22A15 SLC22A17 SLC25A27 SLC25A45 SLC29A3 SLC33A2 SLC35E4 SLC35F6 SLC39A6 SLC46A3 SLC6A17 SMIM10 SMURF2 SNAI2 SNCG SNX2 SNX32 SOCS2 SORCS1 SOX6 SPATA18 SPC24 SPTBN5 SPX SSTR1 ST6GALNAC5 STAT5A STMN3 STOM STOX2 STXBP6 STYK1 SUGCT SULF1 SULT1C2 SUMO3 SYBU SYCE2 SYNGR3 SYNPO TBC1D2 TBX3 TCF19 TCN1 TCP11L1 TCTA TEC TEKTIP1 TESMIN TGFA THBD THSD1 THY1 TIGAR TIMP3 TIPE3 TJP2 TLN2 TMEM171 TMEM185B TMEM35A TMEM47 TMOD2 TMOD3 TNFAIP2 TNFAIP3 TNFRSF10A TNFRSF10B TNFRSF11A TNFRSF21 TNNT1 TNXB TOP2A TP53I3 TPMT TRABD2A TRAF1 TRAM1L1 TRIAP1 TRIM22 TRIM36 TRIM47 TRIM6 TRIML2 TRNP1 TRPC4 TRPV1 TSPAN1 TSPAN13 TSPAN31 TUBB2A TUBB2B TUBB4B TXNIP TYMS UACA USP2 VSIR VWCE WFDC3 WNK4 WNT3 WNT5B WNT9A WWC1 XKR3 XPA YBX3 YIF1B YWHAH ZBBX ZBED8 ZBTB10 ZCCHC18 ZFPM1 ZMAT3 ZNF141 ZNF185 ZNF239 ZNF280B ZNF32 ZNF521 ZNF528 ZNF594 ZNF682 ZNF730 ZNF737 ZNF785 ZNF813 ZP3 ZSWIM7 ZYG11A

Column: supp_E16-05-0268v1_mc-E16-05-0268-s11.xlsx-Upregulated-Unnamed_10
Caption: Supplemental Materials
Genes (113): ABCB1 ABCD2 ACTA2 ADAMTS16 ADGRV1 ALPK2 ANXA10 AQP1 ARHGEF35 ARMCX4 BMPER BTG2 CACNA2D1 CCDC198 CCDC3 CCND2 CD163L1 CDH10 CDH6 CDKN1A CGREF1 CHAC1 CHDH CLSTN2 COL4A6 DKK2 DOCK3 DRAXIN DRC11 DYNC1I1 EDA2R EFR3B ELOVL7 ENTPD1 ERBB4 ESM1 ESR1 EYA4 FBLN5 FRY GALC GHDC GYPC HCN2 HECW2 HOXB5 HOXB6 HOXC6 HOXC8 ICA1 IL1B IL1RAPL1 INSYN2A IPCEF1 ISM1 ITGA2 KCTD12 LAMA3 LONRF2 LPIN3 LRATD1 LUM MAGEC3 MAOA MBNL3 MINDY4 NPL OR51E2 PAPPA2 PCDH7 PCDHB5 PHACTR1 PLAT POSTN PROX1 PTCHD4 PTPRB QRFPR RANBP17 RGS11 SAMD3 SCN2A SEC16B SERPINB7 SLC16A9 SLC1A1 SLC25A27 SLC2A10 SLC45A4 SOBP SPATA18 SPX SSTR1 ST6GALNAC5 ST8SIA5 STOX2 TESPA1 TMEM200A TRANK1 TRNP1 UGT1A10 UGT1A3 UGT1A4 UGT1A5 UGT1A6 UGT1A7 UGT1A8 UGT1A9 USP51 VAT1L VIT ZNF154 ZYG11A

Column: supp_E16-05-0268v1_mc-E16-05-0268-s11.xlsx-Downregulated-Supplementary_table_2_-_cont_Differentially_expressed_transcripts_in_proliferating_tetraploid_cells
Caption: Supplemental Materials
Genes (371): ABCA8 ACSL5 ACSS3 ADD2 ADGRE1 ADGRG1 ADRB2 ANLN APBB1IP APOBEC3A APOBEC3B ARHGAP11A ARHGAP11B ARHGEF16 ARL14EPL ARL6IP1 ARRB1 ASF1B ASPM ATAD2 ATAD5 ATP1A3 AUNIP AURKA AURKB BARD1 BCL2L11 BIRC5 BLM BRCA1 BRCA2 BRIP1 BUB1 BUB1B C1QTNF2 C21orf58 C5orf63 CCDC15 CCDC150 CCNA2 CCNB1 CCNB2 CCNF CDC20 CDC25A CDC25B CDC25C CDC45 CDC6 CDC7 CDCA2 CDCA3 CDCA5 CDCA7 CDCA8 CDK1 CDKN2C CDKN3 CDT1 CENPE CENPF CENPH CENPI CENPM CENPN CENPU CENPW CEP128 CEP55 CERS4 CFAP46 CHAF1A CHAF1B CHI3L1 CIITA CIT CITED4 CKAP2L CKS1B CLSPN CNTRL COL17A1 CRABP2 CRISPLD2 CSPG5 CYP27A1 DBF4 DCLRE1B DDIAS DDIT4L DEPDC1 DEPDC1B DERL3 DGKI DLGAP5 DLX6 DNAAF3 DTL DTYMK E2F1 E2F2 E2F8 EEPD1 EME1 ENG ENKD1 EPB41L4B ERCC6L ESPL1 EVI2B EXO1 EYA1 FAM111B FANCA FANCD2 FANCG FANCI FBXO5 FEN1 FHL1 FIGNL1 FNDC10 FOXM1 FRMPD3 FYB1 G0S2 GBP5 GCKR GFRA1 GINS2 GINS3 GMNN GPR143 GPR156 GPR19 GPSM2 GPX3 GSTM3 GTSE1 H2AX H2AZ1 HASPIN HAUS8 HELLS HIRIP3 HJURP HMGB2 HMGB3 HMGCS1 HMMR HOXA3 HROB HS3ST1 HYDIN HYLS1 ID2 IFI30 IGFBP3 IL33 IL7R INCENP IQGAP3 IRF5 IRX3 ITGB4 KHK KIF11 KIF14 KIF18A KIF18B KIF20A KIF20B KIF22 KIF23 KIF24 KIF2C KIF4A KIF4B KIFC1 KNL1 KNSTRN KNTC1 LAMC2 LGALS3 LIG1 LIN9 LIPE LMNB1 LYPD1 LYPD3 LYPD6 LZTS1 MACROD2 MAD2L1 MAF MBP MCM10 MCM2 MCM3 MCM4 MCM5 MCM6 MCM7 MELK MFSD1 MKI67 MND1 MNS1 MTFR2 MUSK MYB MYBL2 MYLK2 MYPN NAV2 NBL1 NCAPG NCAPG2 NCAPH NDC80 NEIL3 NEK2 NES NEURL1B NINL NME5 NMU NPTX1 NRGN NTNG1 NUF2 NUP210 NUSAP1 NXPH2 NYNRIN OIP5 OLFML2B ORC1 OTUD7A PAK6 PBK PCDHB2 PCLAF PDE2A PDE7B PDGFRA PDK4 PEAR1 PHACTR1 PHF19 PIF1 PIMREG PKMYT1 PKN3 PLA2G4A PLK1 PLK4 POC1A PODXL POLA1 POLD1 POLE POLE2 POLQ PRC1 PRICKLE1 PRIM1 PRR11 PRR22 PSMC3IP PSRC1 PTGS2 PTPN3 PTTG1 RAB3IL1 RACGAP1 RAD51 RAD51AP1 RAD54L RASSF2 RBL1 RECQL4 RELN RFC2 RFC3 RGS9 RHBDL3 RMI2 RNASEH2A RPS6KA5 RRM2 RUMY2 SACK1D SAPCD2 SBSN SDHAF1 SERPINA3 SERPINB10 SERPINB2 SGO1 SGO2 SH3PXD2B SH3RF3 SHANK3 SHCBP1 SHROOM2 SIGLEC15 SKA1 SKA3 SKAP2 SLC30A3 SLC37A2 SLC38A3 SLCO1A2 SMC2 SPAG5 SPC24 SPC25 SPINT2 SQLE STIL STMN1 SULT1C2 SUV39H1 TACC3 TCF19 TEDC1 TFR2 THBD TICRR TIMELESS TIMP4 TK1 TMEM200B TMEM240 TMEM71 TMEM97 TMEM98 TMPO TNC TNFRSF11A TONSL TOP2A TPX2 TRAIP TRAPPC9 TRIP13 TROAP TTK TUBB4B TYMS UBE2C UBE2S UBE2T UHRF1 UNC5B VASH2 VWA5A WDR62 WT1 XRCC3 ZNF100 ZNF185 ZNF331 ZNF367 ZNF528 ZNF600 ZNF682 ZNF736 ZNF737 ZWINT

Column: supp_E16-05-0268v1_mc-E16-05-0268-s11.xlsx-Downregulated-Unnamed_5
Caption: Supplemental Materials
Genes (728): ABCA5 ABCA6 ABCA9 ABCB5 ABCC3 ABCD2 ABCG2 ACACA ACADL ACE ACKR3 ACSM3 ACSS3 ACTMAP ADAM32 ADAMTS10 ADAMTS12 ADAMTS3 ADGRE1 ADM ADORA2A ADRA2A ADSS1 AGL AGPAT4 AHR AK7 ALDH1A1 ALDH2 ALOX5AP AMTN ANGPT1 ANK3 ANKRD34A ANKRD6 ANOS1 ANXA10 APOE APOM AQP1 ARHGDIB ARHGEF11 ARHGEF35 ARL15 ARMC12 ARMC7 ARMC9 ARRB1 ARRDC3 ARTN ASPHD2 ATF7IP2 ATOSA ATP6V0D2 ATP6V1B1 ATP6V1C2 ATP7A AVIL BCDIN3D BCKDHA BCL2L11 BGN BHLHE41 BHMT BICC1 BMF BMP2 BMP4 BMP6 BNC2 BOC C16orf95 C1QL1 C1QTNF1 C1QTNF3 C1S C3 C3AR1 C4A C4B C5 C5orf63 CA9 CABCOCO1 CACHD1 CACNB2 CACNG7 CADPS2 CAMK1D CAMK2A CARF CASP9 CBLB CBX2 CCDC125 CCDC144A CCDC146 CCDC163 CCDC17 CCDC183 CCDC198 CCDC3 CCDC30 CCDC7 CCL2 CCNA1 CCT6B CD226 CD36 CD58 CDH6 CDK3 CDNF CDO1 CEBPD CEMIP CFHR1 CFHR2 CFI CHI3L1 CHRNA10 CLCN3 CLCN5 CLCN6 CLEC18A CLEC2B CLEC2D CLSTN3 CMKLR1 CNTF COL11A1 COL14A1 COL24A1 COL4A1 COL4A2 COL4A3 COL4A4 COL8A2 COLEC12 COLGALT2 CPT2 CREBRF CRISPLD1 CSF1 CTH CTSD CTSS CTSZ CXCL16 CXXC4 CYB5D2 CYP1B1 CYP4V2 CYP4X1 CYP51A1 DAAM2 DACH1 DACT1 DDIT4 DHCR7 DHRS3 DHX58 DLX6 DMTN DNAH7 DNASE2 DNHD1 DNM3 DOCK10 DPP7 DRC11 EBLN2 EDEM3 EDIL3 EFCAB6 EGF EGFL7 EGR1 EID3 ELAC1 ELOVL7 EME2 EML5 ENAH ENO1 EPB41 EPHA3 EPHB2 EPM2A EPYC ERMARD ERRFI1 ETNK2 ETV1 EXOC4 EYA1 EYA4 F2RL1 FADS2 FAM117B FAM20C FASN FBLN5 FBXL13 FBXL17 FBXO4 FBXW10B FCGRT FDFT1 FDPS FEZ1 FGF11 FHDC1 FIGN FLACC1 FLVCR1 FMN1 FNDC1 FNDC10 FNDC3B FNIP2 FOS FOSB FOXO1 FOXS1 FPR1 FRAS1 FRRS1 FSCN2 FST FUT4 GALC GASK1B GBP1 GBP2 GCHFR GCNA GDF6 GIMAP2 GLI1 GLI4 GLIS1 GLIS3 GPAM GPC6 GPM6A GPNMB GPR146 GPR153 GPRC5C GRIK2 GRIN2A GRIP1 GRM1 GSTM1 GSTM2 GSTM3 GSTM4 GSTM5 GYPE H6PD HECTD2 HELB HES1 HFM1 HHEX HLA-F HMCN1 HMGCL HMGCR HMGCS1 HNF4G HOGA1 HOXA3 HOXB6 HOXC6 HOXC8 HS2ST1 HSD17B14 HSD17B7 HTR7 HYOU1 IDI1 IDO1 IER3 IER5L IFI44 IFI44L IFITM10 IFNE IFNLR1 IGF1R IGFBP4 IGFBP5 IGSF3 IL1RAPL1 IL31RA IL33 IL6 IMPA2 INAVA INHA INPP4B INSIG1 INTS6L IPCEF1 IQCH IQCN IRF1 ITGA10 ITGA11 ITGB1BP2 ITGB6 ITGB8 ITPKB ITPR2 JUNB KANTR KATNAL2 KCNH3 KCNIP2 KCNJ2 KCNK2 KCNT2 KCP KDM4C KDM4D KDM5B KDM7A KICS2 KIF26B KLF9 KLHDC1 KLHDC8B KLHL24 KLKB1 KMT2E LAG3 LASP1NB LCMT2 LDB2 LDB3 LDLR LEKR1 LGALS3BP LGI4 LHX9 LIF LIMCH1 LIMK2 LIPG LLGL2 LMLN LMNTD2 LMOD1 LONRF1 LOXL3 LPCAT2 LPIN1 LRBA LRIG3 LRP1B LRP8 LRRC17 LRRC2 LRRC39 LRRC75B LRRN1 LSMEM1 LSS LUM LUZP2 LYPD6 MAF MAGEC3 MAGI1 MAGI2 MAML3 MAOB MAP2 MAP2K6 MAP3K8 MAT1A MBP MCOLN2 MDH1B MEF2C MEGF10 MEGF8 MEIS2 MERTK MEST MEX3A MGA MIA2 MINAR1 MINDY4 MMP15 MMP17 MN1 MROH6 MROH8 MRPS21 MSC MSMO1 MST1 MT-ND5 MTHFR MUC1 MVD MVK MYL5 MYLK4 MYRFL MYSM1 N4BP2L1 NAALAD2 NBEA NDRG4 NDST3 NEGR1 NES NFATC2 NFIA NFKBIZ NHS NIBAN3 NID2 NLGN1 NLRC5 NMRK1 NOL4L NPW NRAS NRK NRP2 NRROS NSUN6 NTN5 NUDT18 NUDT6 NUP210 OAS1 OAS2 OAZ3 OBSCN ODAD4 P2RY1 P3H2 PAPPA PARD6B PATJ PAX6 PBX1 PBXIP1 PC PCDH7 PCDHB8 PDE5A PDE7B PDGFD PDP1 PHACTR1 PIANP PIK3C2B PIK3IP1 PIK3R3 PINLYP PIR PIWIL4 PJVK PLA2G4A PLA2R1 PLAC8L1 PLEKHA4 PLEKHG2 PLEKHO1 PLGLB1 PLGLB2 PLSCR4 PLXDC1 PLXDC2 PLXNC1 PNCK PNPLA3 PODNL1 POSTN PPARGC1A PPARGC1B PPFIA4 PPIL6 PPM1H PPP1R10 PRDM16 PRELID2 PRKAA2 PRKACB PROX1 PRRX1 PRSS33 PRX PTBP2 PTCH1 PTCH2 PTGFRN PTGIS PTGS2 PTPN18 PTPRJ PYHIN1 RAB13 RAB17 RAB20 RABGAP1L RAD51B RANBP17 RANBP3L RAPGEF4 RASEF RASL10B RASSF9 RBM44 RBM47 RBP1 RCC1 RDH10 RERE RGL1 RGS11 RHBDL3 RHPN1 RNF208 ROBO1 RORA RRAGD RSPO3 RTL5 RUNX2 RYBP SAMD11 SAMD12 SAMD9 SCD SCG2 SCMH1 SCNN1A SCNN1D SDCBP2 SELENOP SEMA6B SEPTIN4 SERP2 SERPINA3 SERPINB10 SERPINB2 SH3BGR SHC2 SHISA2 SIGLEC15 SKAP2 SLC14A1 SLC16A10 SLC16A13 SLC16A6 SLC1A1 SLC1A3 SLC22A14 SLC29A2 SLC2A11 SLC2A12 SLC2A6 SLC30A1 SLC38A3 SLC44A5 SLC67A1 SLC71A1 SLC7A11 SLC7A7 SLC7A8 SLCO1A2 SLCO5A1 SMIM19 SMIM3 SMYD3 SNAI1 SOD3 SORCS2 SORT1 SOX5 SP140 SPACA6 SPATA2L SPATA9 SPECC1 SPOCD1 SPOCK2 SPOCK3 SPP1 SPSB1 SQLE SREBF1 SSC5D ST3GAL5 ST3GAL6 ST6GAL2 ST6GALNAC2 ST6GALNAC3 ST8SIA6 STAC3 STARD4 STON1 STON1-GTF2A1L STXBP5 SUCO SUPT3H SVIL SWT1 SYNPO2 SYPL2 SYT12 TAFA2 TANC1 TBC1D17 TBX19 TCF4 TENM3 TENM4 TENT5A TESK2 TET2 TGFB3 THSD7A TIRAP TLR1 TLX2 TM4SF18 TMEM102 TMEM132B TMEM135 TMEM144 TMEM163 TMEM169 TMEM232 TMEM67 TMT1A TNC TNFRSF11B TNFSF13B TNIK TOX TPCN1 TPST1 TRAPPC6A TRIB2 TRIM46 TRIM61 TRIM66 TRIM7 TRIM74 TRMT10B TRPS1 TRPV4 TSC22D3 TSLP TSNAXIP1 TSPAN2 TSPOAP1 TTC6 UAP1L1 UBA7 UBE4B UGT1A10 UGT1A3 UGT1A4 UGT1A5 UGT1A6 UGT1A7 UGT1A8 UGT1A9 UNC13A UNC5B UNC5C UPB1 USP19 VASH2 VAT1L VCAN VEGFA VIT VWDE WDR36 WT1 WWOX YPEL2 ZBTB42 ZC3H12A ZC3H6 ZFHX4 ZFP14 ZMAT1 ZNF124 ZNF283 ZNF285 ZNF354C ZNF362 ZNF382 ZNF385D ZNF396 ZNF425 ZNF439 ZNF446 ZNF467 ZNF468 ZNF469 ZNF497 ZNF506 ZNF516 ZNF548 ZNF558 ZNF568 ZNF570 ZNF571 ZNF585B ZNF608 ZNF618 ZNF836 ZNF846 ZNF862

Column: supp_E16-05-0268v1_mc-E16-05-0268-s11.xlsx-Downregulated-Unnamed_10
Caption: Supplemental Materials
Genes (147): ACSL5 ACSS3 ADAMTS10 ADGRE1 ADRA2A APBB1IP APOE ARSL ARTN ATP1A3 ATP6V1C2 BGN C5orf63 CA9 CACNG7 CAMSAP3 CCL2 CDO1 CEP15 CERS4 CFAP46 CHI3L1 CITED4 COL11A1 CRABP2 CRISPLD2 CRLF1 CRPPA CTSH CYP27A1 DIO2 DLX6 DMKN DNAAF3 DNM1 EGR1 ENG ENKD1 EVA1B EXD2 FHL1 FMOD FOS FOSB FOXO1 FOXS1 FUT4 G0S2 GABRE GATA3 GCHFR GFRA1 GPR143 GRIK5 GUCY1A2 HAPLN3 HES1 HLA-F HOXA3 HOXB7 HOXB9 IFI30 IFT27 IGFBP5 IL31RA IRF5 ITGB4 JUNB KCND1 KCNK3 KIF5C KRT81 L3MBTL1 LGALS3 LHX1 LLGL2 LY6E LYPD1 LYPD6 MACROD2 MAF MAOB MBP MDGA2 MEIOC MYLK2 NBL1 NINL NLRP3 NME5 NMU NPTX1 NRK NUP210 OXTR PABPC4L PADI1 PADI3 PALM PCDHB2 PDGFRA PIWIL4 PPFIA4 PROSER2 PRSS33 PTPN18 RAMP2 RASSF2 REC8 RGS9 RIN3 S100A3 SACK1H SAMD11 SDHAF1 SELENOP SEMA3F SERPINB1 SERPINB10 SERPINB2 SH3TC1 SHANK3 SHROOM2 SKAP2 SLC14A1 SLC1A3 SLC30A3 SOCS1 SPAG4 SPINT2 SPIRE2 TBX3 TGFA TIMP3 TIMP4 TMC6 TMEM240 TNFRSF19 TNNT1 TRAPPC9 TSPAN2 UNC13A VWA5A WNK4 ZNF528 ZNF682 ZNF737

Column: supp_E16-05-0268v1_mc-E16-05-0268-s10.xlsx-Enriched_transcripts-Supplementary_table_1_Differentially_expressed_transcripts_in_acute_tetraploid_cells_and_Nutlin-3_treated_cells
Caption: Supplemental Materials
Genes (119): ADGRG1 AEN ANK1 ANO7 APOBEC3B ASRGL1 BAX BBC3 BTG2 C5 CCDC34 CDH10 CDKN1A CENPH CENPM CENPW COL27A1 COQ2 CPM CTSV CYFIP2 CYP26B1 DDX39A DRAXIN DTYMK E2F7 EDA2R EMP1 ENOSF1 ETV4 F2RL1 FBXO22 FDXR GAL3ST4 GGH GINS4 GLDC H2AZ1 HMGA1 HMGB1 HMGN2 HNRNPA2B1 HNRNPH1 HNRNPH3 HSPA4L ITGA2 ITGA6 KCNH5 KCNIP2 KIAA1549L KLLN LRRCC1 MDM2 MERTK MPP4 MT1E MT1G NAPRT NES NIBAN1 NPTX1 NRG2 NRGN NUDT1 NYNRIN OAS3 ODC1 PCLAF PDE2A PHGDH PIK3AP1 PINLYP PLA2G4A PPIH PRAG1 PTPN22 RAP1GAP2 RAP2B RCC1 RDM1 RGS20 RIN1 RNASEH2A RRAD SCARA3 SCRIB SDC1 SESN1 SESN2 SFXN2 SLIT2 SMS SPATA18 SPNS2 SRGAP3 SSTR1 STMN1 STOM SYTL3 TCEA3 TIGAR TIMP4 TK1 TLE3 TMSB15A TNFRSF10A TNFRSF10B TNFRSF11A TNFRSF1B TOX2 TRPV2 TSPAN12 TUBA1B TUBA1C TYMS VWCE XPC ZMYND8 ZWILCH

Column: supp_E16-05-0268v1_mc-E16-05-0268-s10.xlsx-Enriched_transcripts-Unnamed_6
Caption: Supplemental Materials
Genes (44): ACER2 AEN ANK1 ARHGAP11A BBC3 BTG2 CDH10 CDKN1A CFAP45 CMBL CRACR2B CSMD3 CTSV CYFIP2 DNAI3 DPYSL4 EDA2R FBXO22 GAL3ST4 INKA2 INSYN2A KLLN MDM2 NAPRT PDE2A PDE4C PEAR1 PHLDB3 PPM1D PSTPIP2 RRAD SCRIB SESN1 SRGAP3 ST8SIA1 STOM SULF2 TCEA3 TIGAR TRIAP1 VWCE XPC ZFPM1 ZNF79

Column: supp_E16-05-0268v1_mc-E16-05-0268-s10.xlsx-Enriched_transcripts-Unnamed_12
Caption: Supplemental Materials
Genes (139): ABCB5 ACER2 ACTA2 ADAMTS14 ADAMTS5 AEN ALPK2 ALS2CL ANGPTL4 BBC3 BTG2 C1QTNF5 C5orf46 CARNS1 CCDC170 CCL3 CDH10 CDK18 CDKN1A CEMIP CHRM3 CIMAP3 CLIP3 CLSTN2 CMBL COL11A1 COL4A1 COL4A3 COL4A4 CPA4 CRACDL CSDC2 CSMD3 CYFIP2 DDIT4 DNAI3 DPYSL4 DRAM1 DYNC1I1 EDA2R EXTL1 FAS FDXR FILIP1L FSCN2 GAL3ST4 GASK1B GPC1 GPR155 GSN H2AC6 H2BC11 H2BC12L H2BC15 H2BC21 H4C8 HCN2 HSPB7 IGFBP5 INKA2 INSYN2A ITGA11 KCNK3 KIF26B KRTAP2-3 LDB3 LIMS2 LMOD1 LMTK3 LOXL4 LRATD2 LRRC32 LRRN1 LYNX1 LYRM9 MDM2 MELTF MFRP MGARP MMP24 MYL9 NATD1 NUDT18 NYNRIN OXTR PCDH10 PCSK1N PDGFB PIK3IP1 PLEKHB1 PLK3 PLXDC2 PLXNB3 PSG4 PSG5 PSTPIP2 PTCHD4 PTPRQ RGS11 RRM2B RTL5 SCN2A SELENOM SELPLG SEMA4G SERPINE1 SESN1 SESN2 SLC16A4 SLC43A2 SLC7A8 SPATA18 SRPK3 STOM SULF1 SULF2 TAGLN TBKBP1 TGFB2 TGM2 TIGAR TM7SF2 TMEM130 TMEM132B TMEM150A TMEM59L TNFRSF10B TNFRSF10D TNFRSF11B TP53INP1 TRIM22 TRNP1 UNC13A VSTM2L VWCE VXN ZBBX ZMAT3 ZNF469

Column: supp_E16-05-0268v1_mc-E16-05-0268-s10.xlsx-Depleted_transcripts-Supplementary_table_1_-_cont
Caption: Supplemental Materials
Genes (145): ACTA2 ADSS1 AKAP5 AKR1C3 ARMH1 ARSL ASIC1 C1QTNF1 C1QTNF5 C1R C1RL C1S C3 C4A C4B CA11 CACFD1 CACNA1C CACNA2D1 CALB2 CDC6 CEACAM19 CFH CFHR1 CFHR2 CHI3L1 CLSTN2 CLSTN3 CLYBL COL11A1 COL14A1 COL4A4 COL4A5 COL8A2 CRIP2 CTSF CYBRD1 CYP1B1 DACT3 DNAH1 DPP4 EFNB3 ELOVL7 ERG28 FANK1 FIBCD1 FRAS1 FSCN2 GAA GBP1 GBP2 GLIS2 GNAZ GPNMB GPR137C GPR153 GPRC5A GRIK2 GRIP1 HCN2 HSD17B14 HSPB7 IGFBP3 IGFBP5 ITGA11 ITGB4 KIF26B LIMS2 LMF1 LMNTD2 LRP1B LRRN1 LYRM9 MCOLN1 MEGF6 MEIS3 MESD MFRP MVD MYL9 MYORG NAALADL2 NNMT NPR3 NRXN3 OBSCN OLFML3 P3H2 PALM PAM16 PBXIP1 PCDH1 PCDH10 PCDHA11 PCDHA12 PCDHA13 PCDHAC1 PCDHAC2 PCDHB10 PCDHB14 PCDHB15 PCDHB16 PCDHB2 PCSK7 PDE4DIP PIK3R3 PLA2R1 PLEKHB1 PLXDC2 PNPLA7 PODNL1 PPFIA3 PPM1N PRUNE2 PSG4 QPRT RASSF7 RELB RFTN1 RGS11 RIMS1 RMDN2 RTN2 SCG2 SCN1B SDC3 SEPTIN4 SHC2 SLC20A2 SLC44A3 SLC66A3 SLC67A1 SSC5D STAMBPL1 STK38L SULF1 TAGLN TMEM117 TRAF5 TRAPPC6A TSPAN2 TTC9 UNC13A VSIR ZFP36

Column: supp_E16-05-0268v1_mc-E16-05-0268-s10.xlsx-Depleted_transcripts-Unnamed_6
Caption: Supplemental Materials
Genes (8): AK4 C1orf54 CDC6 FMOD IZUMO4 NFKBID NIPAL2 NNMT

Column: supp_E16-05-0268v1_mc-E16-05-0268-s10.xlsx-Depleted_transcripts-Unnamed_12
Caption: Supplemental Materials
Genes (413): AFG2A ALDOC ALG10 ANLN ANP32E APOBEC3A APOBEC3B ARHGAP11A ARHGAP11B ARHGAP19 ARHGAP33 ARHGEF16 ARHGEF39 ARL6IP1 ASF1B ASPM ASRGL1 ATAD2 ATAD5 AUNIP AURKA AURKB BARD1 BCL2 BCL2L11 BCL2L12 BIRC5 BLM BORA BRCA1 BRCA2 BRIP1 BRME1 BUB1 BUB1B C18orf54 C1QTNF2 C21orf58 C4orf46 C5 C9orf40 CALML4 CBX2 CCDC138 CCDC15 CCDC150 CCDC18 CCDC34 CCDC77 CCNA2 CCNB1 CCNB2 CCNE2 CCNF CDC20 CDC25A CDC25B CDC25C CDC45 CDC6 CDC7 CDCA2 CDCA3 CDCA5 CDCA7 CDCA8 CDK1 CDK2 CDKN2C CDKN3 CDT1 CENPE CENPF CENPH CENPI CENPK CENPL CENPM CENPN CENPO CENPP CENPQ CENPU CENPW CEP128 CEP152 CEP55 CEP72 CEP78 CHAF1A CHAF1B CHRFAM7A CHRNA7 CHTF18 CIP2A CIT CKAP2 CKAP2L CKS1B CKS2 CLSPN CNKSR2 CNTRL CPAP CTSV DBF4 DBF4B DCLRE1B DDIAS DDX11 DEPDC1 DEPDC1B DHRS13 DLGAP5 DMC1 DNA2 DONSON DRP2 DSCC1 DSN1 DTL DTYMK E2F1 E2F2 E2F8 ECT2 EFHC2 EGR1 ELOVL2 EME1 EMP2 EPB41L4B ERCC6L ESCO2 ESPL1 EVI2A EXO1 EXOSC8 EZH2 FAM111B FAM81A FANCA FANCB FANCC FANCD2 FANCE FANCG FANCI FANCM FBLN7 FBXO43 FBXO5 FEN1 FIGNL1 FIRRM FKBP5 FOS GAS2L3 GINS1 GINS2 GINS3 GINS4 GLYATL2 GMNN GPR137C GPR19 GPR63 GPRIN1 GPSM2 GSTCD GTSE1 GUCY1B1 H1-0 H2AX H2AZ1 HASPIN HAUS1 HAUS5 HAUS8 HELLS HIRIP3 HJURP HMGB2 HMGB3 HMGN2 HMMR HROB IL1RN IMPA2 INCENP IQGAP3 ITGB1BP2 ITGB3BP ITPKA KCNAB3 KHK KIF11 KIF14 KIF15 KIF18A KIF18B KIF20A KIF20B KIF22 KIF23 KIF24 KIF2C KIF4A KIF4B KIFC1 KNL1 KNSTRN KNTC1 LAG3 LIG1 LIN54 LIN9 LMNB1 LRR1 LRRCC1 LYPD6 MAD2L1 MASTL MBOAT1 MCM10 MCM2 MCM3 MCM4 MCM5 MCM6 MCM7 MCM8 MELK MIS18A MIS18BP1 MKI67 MMS22L MND1 MNS1 MSH2 MTBP MTFR2 MYB MYBL2 MYO19 MZT1 NASP NCAPD2 NCAPD3 NCAPG NCAPG2 NCAPH NCAPH2 NDC1 NDC80 NEIL3 NEK2 NEMP1 NES NEURL1B NIBAN1 NMU NPTX1 NR2C2AP NRGN NSD2 NT5M NUF2 NUP107 NUSAP1 OIP5 OLFML2B ORC1 ORC6 OTUD7A PAK6 PAQR4 PARP2 PARPBP PASK PBK PCLAF PDE7B PHF19 PHGDH PIF1 PIMREG PKMYT1 PKN3 PLCH1 PLEKHH2 PLK1 PLK4 POC1A POLA1 POLA2 POLD1 POLD3 POLE POLE2 POLQ PPM1E PRC1 PRIM1 PRIM2 PRR11 PSMC3IP PSRC1 PTTG1 RACGAP1 RAD51 RAD51AP1 RAD51B RAD54L RBBP8 RBL1 RDM1 RECQL4 RFC2 RFC3 RFC4 RFC5 RFWD3 RHBDL3 RMI1 RMI2 RNASEH2A RPA3 RPP25 RPS6KA5 RRM1 RRM2 RTKN2 RTTN RUMY1 RUMY2 RUMY4 SACK1D SAPCD1 SAPCD2 SASS6 SCML2 SFMBT1 SFR1 SGO1 SGO2 SHCBP1 SKA1 SKA3 SLC43A3 SLCO4A1 SLF1 SMC2 SMC4 SOX11 SPAG5 SPC24 SPC25 SPDL1 STIL STMN1 SUV39H1 SYNE2 TACC3 TAF5 TCF19 TEDC1 TEDC2 TEKTIP1 TEX30 TFR2 TICRR TIMELESS TK1 TMEM200B TMEM71 TMPO TMSB15A TNFRSF1B TONSL TOP2A TOPBP1 TPX2 TRAF1 TRAIP TRIP13 TROAP TTK UBE2C UBE2T UHRF1 USP1 USP37 VRK1 WDHD1 WDR62 WDR76 XKR5 XRCC2 XRCC3 ZGRF1 ZNF100 ZNF273 ZNF367 ZNF519 ZNF530 ZNF695 ZNF714 ZNF724 ZNF85 ZWILCH ZWINT ZYG11A
